Paper: PMC3515627
Source: Rummagene, which extracts columns of genes from supplementary tables. Genes are given as human symbols even where the study used another organism, and not in the table's order.

Column: pone.0050517.s006.pdf-21-DEFA1
Caption: protein. Using these parameters the false discovery rate (FDR) for protein identification was 0.2% (**Table S3**)  Protein identification in “more-aggressive” (MA), “less-aggressive” (LA) tumor groups and their surgical margins (SM) by 1-DE and Scaffold software according to quantitative value. Proteins with a fold change of at least 1.5 were considered with differential abundance between the groups.(PDF)  Click here for additional data file
Genes (38): DES, DPT, DSP, EEF1A1, EEF1D, ENO1, FGA, FHL1, FN1, GAPDH, GPI, GSTP1, H1-0, H1-10, H1-2, H1-5, H2AC14, H2BC3, HBD, HMGB1, HNRNPA1, HNRNPA2B1, HNRNPC, HNRNPK, HNRNPU, HP, HPX, HSP90AA1, HSP90AB1, HSP90B1, HSPA8, HSPB1, HSPD1, HYOU1, KRT1, KRT10, KRT13, RACK1

Column: pone.0050517.s006.pdf-22-KRT14
Genes (44): KRT16, KRT17, KRT19, KRT4, KRT5, KRT6A, KRT8, KRT9, LAMP2, LCN2, LDB3, LGALS1, LGALS7, LMNA, LUM, MANF, MB, MDH2, MYH2, MYH7, MYH9, MYL1, MYL11, MYL12B, MYL2, MYL6, MYOZ1, NACA, NME2, NPM1, NRP1, OGN, ORM1, P4HB, PDIA3, PDIA6, PEBP1, PFDN2, PFN1, PHB2, POSTN, PPIA, PPIB, PRDX1

Column: pone.0050517.s006.pdf-23-PRDX2
Genes (44): PRKCSH, PSAP, PSMA1, PSME1, RAP1A, RPL11, RPL12, RPL13, RPL18, RPL19, RPL22, RPL23, RPL23A, RPL24, RPL26, RPL27, RPL28, RPL31, RPL34, RPL4, RPL5, RPL6, RPL8, RPLP0, RPLP2, RPS10, RPS11, RPS13, RPS14, RPS16, RPS18, RPS19, RPS23, RPS4X, RPS5, RPS6, RPS7, RPS8, RPS9, RSU1, S100A6, S100A7, S100A8, S100A9

Column: pone.0050517.s006.pdf-24-SERPINA1
Genes (34): SERPINC1, SERPINH1, SET, SFN, SH3BGRL, SOD2, SPRR3, SRSF1, SRSF3, SSR1, STMN1, SUB1, TAGLN, TAGLN2, TALDO1, TF, THY1, TMED9, TNC, TNNT3, TPI1, TPM1, TPM2, TPM3, TPM4, TUBA1C, TUBB, UBC, VDAC1, VDAC2, VIM, YWHAB, YWHAE, YWHAG
